Paper: PMC4930172
Source: Rummagene, which extracts columns of genes from supplementary tables. Genes are given as human symbols even where the study used another organism, and not in the table's order.

Column: pone.0158638.s007.xlsx-Sheet1-Note_the_node_with_red_colour_indicates_hub_node
Caption: evaluate the importance of a node in maintaining the overall connectivity of the network (**S3 File**)  Degree and betweenness centrality of each node in the miRNA–TF co-regulatory networks.(XLSX)  Click here for additional data file
Genes (25): ICAM1, NFKB1, BCL6, CASP8, FOSL1, JUN, STAT3, TP53, CD68, MYB, HBP1, CDKN1A, CTNNB1, KAT2B, MYC, BCL3, KRAS, ETS1, AKT1, SMAD3, SIRT1, E2F1, ESR1, SPI1, GOLT1B

Column: pone.0158638.s006.xlsx-Sheet1-Differentially_expressed_genes
Caption: genes for acute phase, subacute phase and chronic phase of MI were obtained separately (**S2 File**)  Differentially expressed genes.(XLSX)  Click here for additional data file
Genes (1609): RNF185, KDM3A, CLEC2D, VDR, DMAC2, WAS, TAF1C, CHD1, RABGGTA, HSF4, PNPLA2, SREBF1, ARHGAP12, RMND5B, TCN2, IPO13, TBC1D3, SMARCD3, RBCK1, ALOX5, CORO7, TRAF7, AKAP9, NOL3, WDR82, SSH3, CMPK1, ARHGEF11, ZNF865, MAFG, VAV3, PCGF5, CSNK1G3, TRIM52, FAM110A, PCK2, TICAM1, C16orf54, SSNA1, HNRNPH3, DOK2, C11orf58, ZNF358, SLC25A12, SLC43A3, CCR1, PRAF2, TMEM94, PLEKHM2, MRPL4, NGLY1, PSMD6, SLC16A3, RBM42, NFKBID, ADAP2, ATP13A2, RFC1, ACTR8, ATAD1, SGTA, MRFAP1, IARS1, TACC3, APEX2, SH3BP2, USP28, SLC39A1, FURIN, EPRS1, PHF21A, RASA1, CUX1, NEK6, GAN, TLNRD1, AFG2A, BCKDK, DENND4C, MAP1S, TRAPPC6B, C12orf75, NLRX1, CREG1, RARS2, MAZ, G6PC3, SLC35F5, ATP5MG, RNASEH2B, APBA3, BIRC2, PDLIM2, ALG11, PAIP2, CCDC97, CCDC106, RCN3, F8A1, CWF19L1, CHCHD5, HDAC5, CNP, DPP3, RANBP6, IQSEC1, DNASE1L1, ZFAND6, NCOA7, PSMB7, CUTC, SNAPC2, LNPEP, NDST2, C11orf68, DLG1, SPSB3, ZNF326, LCAT, ZNF746, MAP3K6, RGS14, PSD4, ZDHHC12, MEF2D, NHERF1, DDX50, GAA, DPF2, RSL24D1, LSP1, TLE3, LILRA2, PRPS1, MALT1, CLASP2, RO60, CAMTA2, SLMAP, FCGR2A, MON2, DDX41, AGPAT4, PCCB, ITGAX, RPL23, CYLD, MFNG, RRM1, TET3, MOV10, VPS33A, SF3B4, FGD3, UBR1, EED, TRIM14, VAC14, SMARCD2, NR1H2, FHL3, ATP5F1D, RPS12, ALDH3B1, RARS1, NUP160, WBP2, SENP3, CYBC1, WDFY4, ACADS, GALNS, PPP2R5C, CD33, UNC13D, DCAF17, OFD1, TPK1, SNRNP48, MXD1, PRR14, SELENON, SPHK2, LNPK, CD300C, ZSWIM1, ITGB1, MTMR2, AKT1S1, KRAS, MCOLN1, BTBD10, MAP4K5, HGS, USP21, FBRS, APBB3, RTRAF, UBA1, PRMT2IP, MFSD8, TBCEL, ASCC2, SCAI, TBC1D3B, NSMCE4A, ATM, PHC2, RIPK3, KAT2A, AKNA, PITPNM1, LENG8, ZMAT5, RELA, PLEKHM3, KDM6B, CYP2S1, MORC3, TOMM34, HDAC4, MED25, ARID4B, USP15, PRR13, ZBTB34, EVI5L, TMEM161A, EHD4, SPPL2A, PORCN, CD7, SEPTIN11, WDR44, PAFAH1B3, HECTD1, BLOC1S1, ENG, FBXW7, HERC1, RAP2A, ZNF224, PRKAA1, TECR, NDUFC1, AKT1, CRTC2, TP53, CD14, DENND4A, TMEM50B, RFX1, NFIA, INSIG2, HSD17B11, SHKBP1, CAPNS1, MYBBP1A, RNASE2, SH2D3C, DUS1L, ADAMTSL4, ORC5, ITPR2, BLOC1S3, LILRB1, MICB, RTL8A, ISOC1, UTP20, NTAN1, BTAF1, DAXX, TRIM25, STK11IP, ZC3H8, APPBP2, CERT1, ATG2B, ITGA4, SIRT1, ITPRIPL2, TNKS2, IREB2, FHOD1, POLL, ZNF142, KTN1, SYMPK, PCM1, FOXP4, ZCCHC2, EEF1A1, NCF4, RAD50, SPINT1, PEAK3, TBC1D23, ZBTB47, ELOF1, SYNE1, MRPL32, SRF, ZBTB1, USP33, SENP5, LAIR1, DNAJB14, ULK1, CDC42SE2, TSC2, RPL37A, MAVS, VRK1, FXR1, ZFP36, USP48, EPN1, YPEL1, SIPA1, TMEM109, CHUK, PPP3R1, TAF15, SCYL1, RHBDF2, LARS1, KCNC3, PBX2, UNK, AGL, PSMC4, SULF2, NFE2, PCIF1, BCL3, LGALS9C, ATP8A1, FAAP100, CARM1, SAMD4B, TMEM121B, ZNF808, CAPN7, AMPD2, TXN2, NOL10, FOSL2, PEX1, CCDC14, CCDC124, NUBP2, JUND, SENP7, IGSF8, CTSD, PARP14, STRN3, MMADHC, ICAM1, CIMAP1B, TMEM218, POM121, SLC39A6, PLBD2, APOL6, H1-3, MIGA2, RAD18, PSKH1, TADA3, NME4, SLC38A2, NOTCH1, TOM1L2, SLC39A4, RICTOR, VPS72, MEF2B, BEST1, SEMA4B, SLC25A44, PLEKHG2, GBP2, MFN1, ARF3, PLEKHO2, HERC4, UBQLN2, WDR89, SOAT1, NBN, FLOT1, CD226, SLC43A2, PSME4, SNRPA, FOSL1, AKT2, RPAP1, MLLT1, LY75, NCOR2, MZF1, MRI1, SERINC1, ATP13A1, PLXNB2, SHFL, SLC25A37, TDRD3, KLF12, ELF4, PPARD, PSTPIP2, HMG20B, PLAAT4, GCC2, PAFAH1B1, YPEL3, RSBN1L, N4BP2L1, U2AF1L4, GFPT1, TCEA1, FAM50A, FASTKD1, LGALS9B, CLCN3, MIB1, BAP1, UBL3, ZNF552, STK40, SEC62, GOLGB1, VPS37C, MMUT, RAB27A, LTBR, PLA2G15, PTBP1, UAP1L1, LILRA1, NUP133, BAX, DOT1L, PLD3, DNAJB6, CFP, GGA3, CALHM2, INSL3, ZFPL1, HSF2, NECTIN2, CBX6, ITGA5, ZC3H3, SKIC3, MAMDC4, BTBD9, PPP2R2B, HSPA1A, SLC33A1, BICRA, SH3RF3, TYMP, SLC29A3, ARHGAP17, CREB5, IARS2, CBR4, SAMD1, PDCD10, LAT2, TRAPPC8, SNX33, ZNF414, SYVN1, BKGD, ITCH, LRRC41, ALG3, INTS7, ZNF121, GGNBP2, ELMO2, KDM5A, MAN2A2, N4BP2, JAK3, ARMC1, TESK1, CD93, ABRAXAS1, MARK2, SHLD2, B2M, SLC4A7, ATP6V0C, DHX34, SUPT5H, PIAS3, TSPO, DDHD2, GRAMD1A, FPGT, COX6C, PI4K2B, FSCN1, CHURC1, NOL6, PSIP1, NBEAL2, ATXN2L, CD68, DDX1, MPDU1, TRAPPC14, UCHL5, PPP1R10, TMEM168, TYK2, SASH1, ZBTB7A, WRN, GNPTAB, THBD, RILP, SMYD5, DCAKD, POLR2B, AARS2, MINDY3, TNFRSF1A, GET3, C19orf53, ARHGAP27, BGLAP, RPS21, RPS7, FLVCR2, SLC12A9, MED17, RAP1GDS1, P2RY14, RIF1, NCLN, MCM7, HNRNPH1, SPNS1, GABBR1, RAB5C, SERBP1, SLC75A1, MICAL2, SREK1, DNAJB1, OPA1, AGER, BDP1, KAT2B, BZW1, GPAA1, ZNF266, CDK16, SART3, ASGR2, SH3BP1, NOD2, CYSLTR2, MAPK8IP3, H4C12, C5AR1, TM9SF3, HEATR5B, STAG1, GPBP1, EME2, SF3A2, SIGMAR1, PSMD14, SLC30A4, RABGAP1L, AP4E1, ARHGAP1, CCDC159, CREB3L2, ZRANB2, MOGS, RAB4B, CSF2RB, BRI3BP, PSMD12, TCF3, SLC22A17, ZRANB1, SERINC2, CSF3R, CYP2R1, GMPPA, SLC29A1, ERGIC3, RNF26, MIF4GD, ESD, RECQL, H4C11, VENTX, MCOLN2, CTR9, NEDD1, FERMT3, TARS3, RAVER1, SESN2, SCAMP2, PLEKHA1, YDJC, CEMIP2, IL1RN, FHIP2B, STN1, SOD1, ATF7, FKBP8, SIGLEC9, ADISSP, TSPAN2, IQSEC2, SLC68A1, YIPF4, TP53I11, RGL2, MLX, FMR1, RHOG, RNF126, C2CD2L, ZC3H7A, DDX60, CD1D, ZNF33A, FAM3C, EEIG2, AP1G2, CNPY3, ZNF780B, FBXO11, UCK1, RPS6KA5, ALDH1A1, LRRC25, ADRM1, SESTD1, EID1, RAB9A, IL18RAP, ACD, VRK2, PPP3CB, MMP25, MTF1, PSMC6, ZNF703, RAB7A, MCRS1, GBGT1, TTC21B, RPE, CPSF7, ATG16L2, SIPA1L3, CSNK1D, CNOT3, CAND1, KLHL28, UBR5, PIP5K1C, DPAGT1, TFDP2, MLXIP, CD4, KLHL5, LRP10, SLC25A1, UBA7, MYCBP2, MAF1, PPP3CC, LRRFIP2, CLCN7, HECTD3, FICD, EXOC2, ATE1, PDCD4, KLRK1, RNF214, ACP2, SHARPIN, SAR1B, TBPL1, MNT, C8orf76, SELENOO, HMGA1, AMD1, PIK3CD, SAMD3, ATN1, POU2F2, AP1S1, KATNA1, DCUN1D4, NUP35, CRAT, RB1CC1, CFL1, ZNF672, NAA15, AGK, CD300E, PTPRM, NAA16, TMEM150B, WDR11, VAT1, TOPORS, CTBP2, RAC2, CD244, DUS3L, PSMB1, GIMAP7, IQCE, SUCLA2, ARAP3, PIGX, LRRC61, HAAO, UBE2Q1, IRAK4, MTM1, TMEM64, HRH2, ARID3A, BUB3, TNRC18, FGR, CSNK1A1, SLC30A5, KLF16, CLN6, PPRC1, ZBTB37, DLG4, OSCAR, VPS36, HACL1, G3BP1, SRP54, PLD2, ZC3H11A, PLEKHM1, MAP2K7, MTREX, TMEM88, KCTD12, HMGCS1, SAR1A, AGAP2, SELPLG, TTC13, ATF6B, RPP30, UHRF2, CLK4, TMUB2, RABGGTB, CSNK2B, PPWD1, MPHOSPH9, SLC25A39, H4C3, BIRC3, HSPA1B, TRADD, CREBZF, CD180, MEN1, GPHRA, HNRNPR, CBFA2T3, CRTC1, TBC1D9B, PRKACB, GPR162, SQSTM1, IFFO1, CYB5R3, UBR2, CCDC47, NNT, SPOPL, HDAC10, USP47, ASPSCR1, TMEM175, SCAMP4, TMTC3, ACAD11, GPR155, TM2D1, ABI3, EXOSC4, PDLIM7, PTPN4, TIPRL, ZNF516, SFXN3, RAB3GAP1, CNBP, GPS1, SH3GL1, EAPP, SETD1B, LIN37, HEXIM1, RPL27A, RAB43, THADA, ZDHHC17, NPC1, SLC67A1, GMIP, EDC4, MANBAL, DENND1C, LIMK1, IFIT5, ARSA, MYO9A, VPS26A, CDK2AP2, NACC1, SLC36A1, CD74, CASD1, PIM1, ATG5, ERCC2, NCSTN, CNOT6L, NINJ1, ZNF26, PAM, POLM, IFI30, NAA25, EIF5AL1, RUFY2, NIP7, FZD1, TFAM, NCK1, TRAPPC5, H2AC20, GABPB1, RPS6KA3, TMF1, XKR8, REEP4, ARHGEF10L, MRPL49, ADCK5, SAMD8, PPM1M, STRN4, CSF2RA, EFHD2, RBM12B, LY6E, NDUFS1, MAST3, MAP3K11, PRAM1, PEX10, TAF10, ARL8A, DEDD2, MAN1C1, TRAPPC1, ENOPH1, CUEDC1, NOAZFP, PLPPR2, INTS3, ATP13A3, CYP1B1, IL1RAP, RIPOR1, ABR, SLC5A3, FASN, NDUFA8, TMEM106C, MYADM, NFKBIB, TNFAIP1, NAP1L4, ORAI3, GALNT11, LRRC40, BLTP1, PNRC2, THOC2, PIK3R6, SLC25A6, NDUFA1, NAGA, MPV17, TAS2R20, PLIN3, ARLN, KLRD1, MPI, FAM20C, DENND4B, POR, HNRNPH2, PLEC, FAM89B, EXOSC3, SACS, RNF123, LSM14A, MRPS2, ATP11C, NFAM1, ACP1, GLYCTK, ZNF136, AKAP11, NDUFAF4, NFIC, GPR52, ABCD1, SH2B3, TRANK1, SLC35A3, TGFBR1, SLC12A2, RNPEPL1, LMO2, SEPTIN7, SHC1, ORAI2, AEN, AMY2A, GM2A, C6orf62, YIPF3, KCTD13, RXRA, TTC7A, ABHD11, H4C13, C21orf91, SKP1, LILRB4, MICAL1, TCIRG1, VPS13C, THUMPD1, ERCC5, COPE, DHRS7, USP24, CD151, C3orf38, JMJD8, TIMP1, NUP54, TMEM62, CORO1B, MICALL1, RUSC2, TMEM214, TRIOBP, DELE1, DYNLT3, PHTF2, WASHC1, SLC20A1, NSD3, AP3D1, SELENOI, GTF3C3, PPM1B, GPHRB, PITPNB, TKT, TM2D3, TTLL12, VSIR, TRPM2, RPS24, C1RL, UBE2E2, SRCAP, PGAM4, G6PD, CASP8, E2F4, CDK17, RANBP2, N4BP2L2, ANGEL2, ZBED3, ZFP36L1, OXCT1, PIK3CA, SEMA4A, IL4R, CCND3, STING1, GIT1, BSG, CEBPD, CEP78, SLC4A2, TPP1, RAD23A, SBNO2, PLCB2, NCDN, IFITM2, VPS13A, DTWD2, APOBEC3G, TRIM8, HNRNPA2B1, CYP27A1, SMAD2, ATR, TIA1, GGT1, MYG1, GLS, TNFSF12, SLC25A36, RPA2, WIZ, FCER1G, DYSF, PGAM1, IKBKE, ERF, SLC11A1, PEMT, UBXN11, PIGQ, GTPBP4, CUL5, PHKG2, RCHY1, DCXR, FAM91A1, NUP155, HYCC1, ATP6V1F, ACTMAP, MBTD1, PCBD1, SETD1A, RNF44, ZNF580, TMEM63B, ACVR2A, VPS28, KDELR1, CUEDC2, POLG2, XPO1, SLC6A12, GTF3C2, SLC25A30, STX17, PLAGL2, RNF125, CEACAM4, QSOX1, ZFHX3, ANKRD28, MBD1, GZMB, PLSCR3, CXXC1, ZDHHC21, ADSS2, AGTPBP1, SF3A1, MBNL2, RSF1, DPH2, FAABTP, CDA, TTYH3, NFKB2, MPP7, EDF1, COMT, FBXL12, SYF2, LYL1, LGALS9, RIN3, CIC, CUL9, SUPT16H, KCNQ1, TEX10, FAM117A, HPCAL1, ETFA, CLK1, ZNF592, COPS7A, NUDT21, RBM47, SOCS5, PNPLA6, MYBL1, BCL7B, ERMP1, ZNF644, ZMYND11, SHPRH, NUCB1, TBC1D3H, KLRG1, BCL9, RPSA, SLC39A13, PLOD1, SIRT2, P2RY2, MAP2K2, HSF1, PRICKLE3, SBNO1, ZNF267, SLC38A9, MGRN1, GTF2IRD2, ATRX, PHIP, IRF2BP2, RTTN, GNA15, GRINA, INF2, OMA1, GBP5, GBA1, SOCS3, AZIN1, GNA11, MOSPD3, RAP1B, EHD1, SLC36A4, TRIM37, KCNK6, H1-10, P2RX1, GATAD2A, ATP5MK, INTS2, TOM1, SPI1, DVL3, SRSF7, ZNF747, TNFRSF10D, H4C2, MAP2K3, MINK1, ZC3H6, ARID1A, SUFU, ARHGEF1, KLHL24, RPS15, F2R, B3GALT4, PNKD, GMFB, RPL9, PIGS, ZNF451, NLRP1, TOR2A, LDB1, IL17RA, TNKS, CRYZL1, MIGA1, RUSC1, ARHGDIA, FHIP1B, GOLGA4, IRF5, MYC, IVNS1ABP, MIIP, BRPF3, CTDNEP1, LRCH4, SYNE2, NOXA1, KLHDC2, RPS18, GRN, RARA, RASGRP4, ZNF574, PNPT1, UBQLN4, ARAF, TOP2B, SH2B2, STAB1, ROCK2, HCFC1, PGAP6, PARVG, GPR132, PLCL2, MLF2, KSR1, MDH1, CSRP1, CTNNB1, SGSH, ATP2C1, TBC1D3C, TRIM13, RPS27A, ROGDI, TOMM20, PRP4K, NIBAN2, RAB22A, DDB2, CD37, LRCH3, SLC19A1, TADA2A, STXBP2, ETNK1, NCKAP5L, SEPSECS, ZDHHC3, UBL7, CRLF3, KMT5B, RFLNB, PSME3, GDI1, HPS1, OAF, ZNF385A, PPP2R1A, NDUFB4, CDKN1A, KIF1C, AAAS, NRM, RHOT2, ADAP1, RIN1, IRF7, TFE3, SLC27A1, LARP1, ZBTB44, MBOAT7, HOMER3, SETDB2, SP2, TMEM53, STARD10, CEBPB, HIBADH, TMED8, EPHB6, LILRB3, KIFC2, ERGIC1, TMEM115, DCUN1D1, CLPX, JMJD7-PLA2G4B, CEP120, ATP6AP1, COTL1, IDUA, SULT1A3, KLRC4, MYSM1, ANKRD13D, ECH1, SLC25A19, TRMT1, METTL6, LRPAP1, HAUS1, ZNF335, PPP1R11, PRPF38B, LRRK1, SLC26A6, DPP9, RBM14, SACM1L, ARRB2, RNF187, UAP1, PIK3R5, TBK1, ILKAP, TYW3, DLD, DPM2, NHSL2, BCLAF3, BCL6, ATL2, KBTBD2, MAP2K4, HBP1, HAX1, ZNF654, PIGN, ARAP2, TMCO6, PARP3, MON1B, REV1, ARHGAP45, MED23, H3C1, NKIRAS2, PTER, GORASP1, FKBP15, SLFN13, PTPN18, NEK8, MIDN, CLPTM1, DPY30, CANT1, ADM, SLC25A11, BRWD1, SASH3, INTS1, MYD88, DCUN1D2, HDAC7, CEP97, NR1D2, GGA1, PVR, ACADVL, ITGB2, CARNMT1, ANKRD12, ST14, LUC7L3, NR2C1, MVP, IBTK, TRABD, FXYD6, H2AC6, AHCTF1, TMEM106A, ZNF296, NUFIP1, SRBD1, SP4, FLOT2, CRBN, ATP2B1, FGD2, TARBP1, C11orf24, FYTTD1, GPBAR1, BRD4, PISD, DHX36, ADAT2, HSPA13, CITED2, CAPG, KIFAP3, MFSD6, PFN1, CASTOR1, HMGB1, GTF2IRD2B, PIK3R2, NAP1L1, ABCB7, ATP6V1H, SRSF10, PGS1, ADIPOR2, HNRNPA3, AMPD3, HK3, PRPF39, SECTM1, SIRPA, DOK3, HNRNPF, RAD21, SLC49A3, ZNF33B, NEU1, BIRC6, SYTL3, SRSF5, INPPL1, FOXJ2, REXO1, TBC1D2, PUS7L, TTYH2, WBP1, FAM133B, RAMAC, BCAP31, SLC17A5, FASTK, ARRDC1, RNF19A, PHF2, CDK8, LY6G5B, MAPK8, GBE1, RMND5A, ACBD5, PXN, USP34, SRM, PIAS2, FAM193B, SLC39A10, THOC6, ZNF467, FAM13B, ERAL1, SMCR8, FBXL4, RPL15, MAFB, ZMIZ2, PSMF1, CRTC3, CAMLG, SNRPA1, ZBTB7B, WDR36, DEDD, CALCOCO1, RNF145, LILRB2, UNC50, CORO1A, FLVCR1, SLC60A2, PPM1K, C19orf47, ZYX, ZDHHC5, RBM3, RELT, GSK3A, RPL7, PLOD3, CPNE2, FAM43A, GPSM3, GANAB, NEK1, DBT, XRN1, DIS3L, GOLT1B, KCNG2, TSPAN14, SIGLEC7, FAM135A, TBC1D3F, TBC1D15, DDX10, DLGAP4, LRBA, XRCC1, GLOD4, KIAA1586, CCDC82, HACE1, UGCG, TMEM127, PLXND1, SIRPB2, TAS2R4, RANBP10, IL6R, AASDH, RGS19, MED16, LDLRAD3, CAPN1, PML, MBD6, RPL24, NUP107, SPTLC1, PPP1R12C, TAF1D, H1-2, SNX20, S100A11, H2AC21, NUP205, ABHD8, CEP192, AGPS, AQP9, NKTR, RFT1, ADCK1, PNPO, ST3GAL2, CHERP, TTLL4, ATXN7L3B, SLC48A1, TMEM126B, PCYOX1L, ZMIZ1, NAPB, TMX4, TMEM181, TRIM41, ABCD3, CPSF2, CDC42EP1, ALAS1, POM121C, DUSP7, TAPBPL, PRKCSH, CHD1L, ATP5F1A, AGPAT5, LRP1, TTC27, MRPL39, REX1BD, NAPA, WDR48, MPHOSPH8, FZD2, SNRPD3, RFX3, ZWILCH, ATG14, APC, POLA1, SLC35A4, STXBP3, COG6, PEBP1, ABCA7, TRMT2A, PTGES3, CARD9, ITPK1, MMP19, KLHL8, USE1, RAB1B, EXOC1, ARHGAP4, CIDEB, PYCARD, QTMAN, UHMK1

Column: pone.0158638.s006.xlsx-Sheet1-Unnamed_1
Caption: genes for acute phase, subacute phase and chronic phase of MI were obtained separately (**S2 File**)  Differentially expressed genes.(XLSX)  Click here for additional data file
Genes (1096): FAM43A, SELENOO, LGALS9, ABHD5, HSD17B11, PARP10, RPS18, MLF2, CANT1, SLMAP, ABI3, IRF2BP2, DPAGT1, AKT1, LRPAP1, YIPF3, FGR, FASTK, SLFN13, NFE2L1, DDX1, CNBP, TRAPPC8, ATP13A2, ZFP36L1, IL1RAP, HACE1, TIPRL, SENP7, CITED2, MVP, MPP7, GBE1, ATXN7L3B, REX1BD, RNF44, PRP4K, PNPO, USP33, LRCH4, GPBAR1, KMT5B, PDCD10, SLC36A4, ZDHHC12, YIPF4, VAV3, CSNK1A1, ICAM2, SLC12A2, VPS26A, SLC39A13, TAF1C, BIRC3, PPP1R12C, FAM89B, UBE3A, ATF7, ARID1A, BRI3BP, DNTTIP2, E2F4, AGPAT1, NRM, NKIRAS2, PLOD1, EDF1, CHUK, PLXND1, NUP35, ATP5F1A, BLTP1, RBM8A, HSF4, NDUFS1, RPE, CCDC47, JUND, KRAS, HDAC7, MAP4K2, CIC, WDR81, CHD1, ATP6V1A, ZNF672, RNF145, ZNF644, MAZ, MTF1, ADAP1, GNA11, KLHL8, LRRC61, SLC9A6, RANBP10, MEF2B, SAXO6, IL32, CCDC124, VSIR, KCNK6, RHBDF2, SQSTM1, BZW1, FLT3LG, TESK1, GRAPL, DCUN1D1, AP3B1, FBRS, EDC4, TNRC18, MRFAP1, AARS2, TBC1D3B, HDAC10, IQSEC1, ABCD1, DEDD2, YPEL3, C11orf58, CD74, CLCN3, TMCC3, CTSD, UBR5, ZDHHC3, PRICKLE3, ARLN, MANBAL, BCL3, SYNCRIP, ATP13A1, CSNK1G3, CDKN1A, MRPL18, SLC38A9, FXR1, UBR1, FAM110A, LMF1, TNKS2, INPPL1, AAAS, PIK3CA, TTYH2, MNT, LY75, TNK2, GFPT1, ASGR2, LILRB1, CPSF2, UBXN11, MED17, ZNF385A, LRRFIP2, GPR162, PIM1, FLVCR1, CPSF7, ZMIZ1, NME4, SNRPA1, TET3, LAT, THOC2, HECTD1, RPS6KA3, UNK, IRAK4, SLC12A9, APC, MLXIP, BLOC1S3, INSL3, PRDX1, BRWD1, MYBL1, PAXX, ITGAV, XRCC1, CSF3R, SLC35A3, ACAD11, MINK1, SH3BP2, SHKBP1, SF3B4, CYP2R1, IDUA, RAD18, WDR36, CSF2RB, NCOA7, DCXR, GGA3, ITCH, KSR1, PHKG2, BEST1, CUL5, MMUT, CNP, UCHL5, PLSCR3, XKR8, BCLAF1, MALT1, LARP1, LTBP3, GDI1, GPR132, SELENON, LARGE2, TMEM53, FAM20C, HNRNPA3, CAMTA2, PSMC6, MYC, DPH2, DVL3, MIGA1, CHML, C16orf54, ATP5F1D, ATN1, RGL2, SYF2, TMEM50B, NFAM1, EEIG1, UHMK1, CMTM6, SLC38A2, PPP1R10, HMGCS1, RBCK1, IARS2, SPI1, TOGARAM1, NUBP2, FLOT2, CRTC2, GALNT7, RNF139, TRIOBP, CDK16, MAP3K11, H3C1, SIPA1L3, KDM6B, SH2B2, GRAP, TRAPPC4, SPPL2A, ROCK2, FSCN1, LPAR5, CNOT3, HCFC1, IL17RA, MYG1, PIK3R6, APBB3, GOLGB1, KLRD1, RPS24, ATL2, TM2D3, CLK1, VPS13A, INTS1, KLRC4, RANBP6, NAP1L4, C12orf75, NCLN, TRIM14, ARHGAP45, DUSP7, HMGCR, RPL24, PDLIM2, ESD, ACD, CCDC159, GTF2IRD2, ZRANB1, TM2D1, PARP3, TBC1D9B, TIPARP, POLA1, FBXO11, SELENOI, ABCD3, TCF7, FBXW7, SRSF7, GORASP1, RAD9A, RNF26, PPP1R11, ELOF1, STARD10, PPRC1, ITGAX, MAN1C1, CISH, GRN, NTAN1, PBX2, CALCOCO1, PLXNB2, PPARD, TMEM168, RECQL, NOL6, IGSF8, TMEM63B, HNRNPA2B1, CD37, KCTD13, KBTBD2, RNF126, TMEM126B, TICAM1, RIN3, ADCK1, TRAPPC1, LFNG, NPC1, PPP3CB, VPS28, SAMSN1, RAB4B, LENG8, ZDHHC17, ATXN2L, FZD1, MIGA2, NLRP1, KLHDC2, ERCC5, HSPA1B, PAFAH1B3, TRMT1, EPHB6, PRKCSH, DNAJB6, C6orf62, H1-2, FICD, ST3GAL2, ETFA, PLD2, PIK3CD, NBEAL2, TTC27, RPAP1, RFX1, GTF2IRD2B, RPS15, PIGS, SPTLC1, RNF187, AP4E1, H2AC21, BRD4, ABCA7, HRH2, PLD3, SLC17A5, SYMPK, IRF5, TMTC3, ZNF654, DPP9, CDC50A, RUFY2, DDX3X, NHERF1, ACTR8, LDB1, PISD, DNAJB11, BICRA, ACTMAP, GATAD2A, TBC1D3C, SOD1, CD3E, DNPEP, AQP3, KIFC2, HAPLN3, TMEM214, DLG4, SMYD5, MED16, MTMR6, SKP1, NOTCH1, GLS, SIGLEC7, DDX41, EHD1, BIN1, CDK8, PRAM1, HSD17B4, DAXX, HNRNPH3, IL11RA, NR1D2, SREK1, LSP1, ABHD11, PTER, CLPX, PAFAH1B1, IPO13, MICAL1, TCIRG1, PXN, ATRX, SHLD2, GTPBP4, RMND5A, NR1H2, NFIC, HMGB1, KLRK1, NUP160, AHR, DCUN1D4, PARVG, MOGS, RPL5, CD4, EEF1A1, ACADS, RNF7, PRAF2, ZNF703, POU2F2, CSRP1, TNFAIP1, SBNO1, TADA3, MDC1, UBE2B, UNC13D, C3orf38, WASHC1, ZNF574, DNAJB14, PLEKHM2, SIRT2, LGALS9B, IL6R, TMEM175, ATP6V1H, RRAS, TRIM41, KLF16, RB1CC1, ZMIZ2, PCK2, KCTD12, GAA, LY6E, ZFYVE16, ASCC2, FASN, TMEM121B, TNFSF12, SCYL1, RNF19A, TRADD, LNPK, CUL9, SAMD3, LUC7L3, TECR, MRPS2, PGAM1, TBC1D3, HMG20B, PEX10, SCAMP2, DLD, SPOPL, SKI, NUCB1, EME2, FBXL4, BCLAF3, CCDC97, UBQLN2, TSPAN14, POLR2B, RAD50, BAHD1, ARF3, CLEC2D, MON1B, AZIN1, NCOR2, CREB3L2, SLC22A17, SREBF1, HERC4, SSH3, PITPNM1, MZF1, NUP54, NFKB2, PLA2G15, MANBA, TFDP2, STRN3, CEP78, RPF1, COPE, DHRS7, SF3A1, HECTD3, CYB5R3, PELI1, YPEL5, SIGMAR1, DNAJC10, SRSF10, MPV17, PEMT, TMEM127, IFFO1, LIN37, FAM117A, TARS1, TRIM8, ADAT2, RO60, HPS5, NLRX1, TSPAN2, RAP2A, AKAP9, NDUFB4, PLBD2, CYP27A1, NUP133, WAS, DPF2, CORO1B, NCK1, SHPRH, RFLNB, FAABTP, JKAMP, ABR, SACM1L, GUF1, ZNF592, TAPBPL, CHERP, GLOD4, TPP1, RAC2, ZNF580, AGER, RTTN, ZFAND6, P4HA1, WDR48, SRSF5, ARHGEF1, GPS1, MRPL39, THUMPD1, RPL15, CHMP1B, NACC1, ATP6V0C, H4C3, KAT2A, PSMD6, ENG, SNN, H2AC20, ETNK1, ILKAP, SENP5, SBNO2, FOXJ2, BCL9, ALDH3B1, COG6, TM9SF3, MFGE8, PIGN, TMX4, SH3BP1, RCHY1, RPP30, MPI, AHCTF1, RPS27A, ATG5, ZNF467, STXBP3, ZC3H3, ARSA, SYVN1, OLFM2, ZCCHC2, N4BP2, SBK1, GOLT1B, AGPS, MBD6, BAZ2A, SPNS1, LGALS3BP, PSMD14, LILRB2, BRPF3, TXN2, GCC2, TNF, BNIP2, STING1, MGST3, LSM14A, ROGDI, NDUFA8, NCKAP5L, ERF, LIMK1, SYAP1, UGCG, ALG3, SELPLG, PSMC4, ZBTB7A, G6PC3, POM121, USP9X, ENOPH1, RPL27A, MTREX, SASH3, PORCN, BTBD10, INSIG2, SYTL3, CXXC1, SLC25A24, RASAL3, RASGRP4, GTPBP2, CCND3, PRR12, IL2RG, HAAO, ATG16L2, CRAT, MYSM1, PTPRCAP, USP21, MAST3, LRP10, SOCS5, ACVR2A, JAK3, CIDEB, WRN, ADAM17, RCN3, GNPTAB, NEK1, TBC1D3H, ZBTB1, ZBTB34, ZBTB44, MDH1, APOBEC3C, SCAI, P2RX1, PPM1B, TRAPPC14, YDJC, ARAP3, PLEKHM1, TTLL12, BGLAP, C11orf68, PLXNA3, RPS7, PLXNA1, CEMIP2, NUP155, RAB43, PCYOX1L, GMFB, TUBB, SLC25A39, H4C12, INTS2, TCF3, SP2, FMR1, GRAMD1A, DENND4C, TSN, ADIPOR2, AP1G2, TGFBR1, C21orf91, LRRC25, STAG1, ARHGAP12, CD7, DOT1L, PNKD, MOSPD3, MAP4K5, PPM1M, ZFHX3, ALOX5, CWF19L1, PAM, RAB1A, KTN1, UBE2Q1, PLAGL2, KLHL24, TMEM106A, LARS1, DUS1L, TOP2B, PML, SESN1, RELT, IDI1, USP48, SIRT1, SRM, SRCAP, AASDH, DPY30, TBC1D23, APOBEC3F, AKT2, H4C13, ACP2, MAP2K7, TBC1D3F, GAN, TMEM161A, SIPA1, IKBKE, RABGGTA, C19orf47, UHRF1, CEBPB, CAPNS1, PDHB, CRTC3, SPINT1, SRBD1, ATP2B1, ZNF808, ADCK5, ZNF26, AMY2A, HPCAL1, USP28, FKBP8, SHARPIN, CARMIL2, DIPK2A, FAM135A, PRMT2IP, MAP3K6, HNRNPH1, SLC43A3, BCL9L, ATP2C1, NBN, PPT2, RAP1GDS1, CNOT6L, GIT1, UBA7, RPL23, RAB1B, ORAI2, USP47, TTYH3, SLC43A2, MMADHC, SLC25A36, OPA1, TAF10, ABHD14B, VRK1, ADAP2, MMP19, MAP2K4, FAM133B, PPP2R5C, LPGAT1, SYNE1, PNRC2, LYL1, ATP8A1, LGALS9C, RIN1, PSMB7, MEN1, OGFR, SIAH1, THADA, FASTKD1, POLM, STK40, POLR2K, SLC33A1, MFNG, IQSEC2, TP53, PTPN18, SGSH, LSR, GNAI3, SF3A2, RABGGTB, MTM1, USP15, EFHD2, SIGLEC9, SOAT1, PPP3R1, CTSW, TNFRSF1A, SIRPG, SIT1, AKT1S1, MAP1S, SUCLA2, ELF4, MRPL47, POLL, MAF1, MIB1, ATP5MK, PLCB2, SRF, ZNF335, CBR4, SEPTIN1, RPL9, RNF185, TBC1D2, PDCD4, SH2D3C, CORO7, PRKD3, ZNF451, PGAM4, ARRDC1, CAMLG, NDUFA1, FBXL12, C2CD2L, ATF6B, CIITA, LRRC40, GPHRA, MRPL49, DPP3, TLE3, RTL8A, CUTC, SNRPD3, UBA1, MAP2K2, PPP4R1, AKAP11, ITPK1, GPHRB, PSKH1, COPS7A, CSNK2B, SMCR8, NECTIN2, ITPRIPL2, CAPN1, TMEM115, DOK2, C11orf24, CLCN7, DENND1C, FAM91A1, PLEKHO2, MICALL1, XPO1, ATG2B, CD151, NCDN, B3GALT4, LDLRAP1, AGAP2, DOK3, SAMD4B, ARHGAP4, INF2, SFPQ, CLASP2, HNRNPR, CDK2AP2, STAB1, OSCAR, SNX20, MRI1, DDX10, RMND5B, F8A1, G6PD, GTPBP6, POLR3D, RELA, TFAM, RAD21, RAVER1, FHIP2B, MAVS, CYSLTR2, RNF123, SAR1A, ZYX, PFN1, TMEM109, ADRM1, KCNC3, PRR13, GSK3A, MINDY3, GALNT1, RIF1, MFSD8, CAPN7, MICB, PEX1, ARHGAP27, KDM5A, JAZF1, RAB9A, TARS3, STRN4, E2F1, RIPOR1, WBP2, CERT1, VDR, RPS21, CASD1, RAB27A, EID1, USP24, ARAP2, EEIG2, HSPA1A, RTRAF, BTBD9, H4C11, PLEKHM3, MIDN, ABCB7, ATP13A3, ERGIC3, DHX36, RANBP2, IREB2, PNPLA6, SLC4A7, PNPLA2, QSOX1, PIM2, LRRC41, APBA3, GTF3C3, BCAP31, GPAA1, GABPB1, JMJD8, TBPL1, SGMS2, POM121C, MON2, CCDC14, NFKBIB, BUB3, MED25, KLHL28, CTR9, GABBR1, MYBBP1A, DCAKD, ZFPL1, ZNF326, MBTD1, RBM14, COX6C, RSBN1L, AGL, TOR2A, RHOT2, AKNA, IVNS1ABP, NOL10, UBL3, CTNNB1, TOMM34, PPP3CC, SIRPB2, SLC68A1, SLC25A1, CALHM2, PAIP2, CD6, SMAD2, GMIP, RNPEPL1, HYCC1, RGS14, MARK2, NFKBID, PGAP6, CD27, LPCAT4, DHX34, VPS13C, SKIC3, CBFA2T3, RAB22A, PSMD12, AGTPBP1, MOV10, TBCEL, DENND4B, SETD1B, PSMD13, TOM1L2, QTMAN, PRR14, NOAZFP, DENND4A, TYW3, FCMR, RARS1, TYK2, LAIR1, GGA1, PCIF1, FOXP4, GPSM3, PSMB1, SH2B3, RGS19, PDIA3, AGPAT4, NEDD1, SEC62, RICTOR, CFP, PNPLA8, PDLIM7, RAMAC, CCR7, EVI5L, FER, HPS1, SLC35F5, RBM3, GPR52, UCK1, KIFAP3, SAR1B, EIF5AL1, SHFL

Column: pone.0158638.s006.xlsx-Sheet1-Unnamed_2
Caption: genes for acute phase, subacute phase and chronic phase of MI were obtained separately (**S2 File**)  Differentially expressed genes.(XLSX)  Click here for additional data file
Genes (937): FLOT2, IL2RG, DCAKD, GYG1, PAIP2, TBCEL, NOAZFP, PCCB, FAM89B, MAST3, GTPBP4, SYNCRIP, TARS1, HNRNPK, PILRB, RPSA, UBQLN4, GLRX, FBXL12, ABHD14B, MED16, FOXP4, PSMC1, PSKH1, RGP1, CAMTA2, HMG20B, MRPS2, FIG4, SH2D3C, NCK1, SPTLC1, ANO9, CUL5, CALHM2, IL11RA, EDC4, HNRNPA2B1, RBM3, AKT1S1, RANBP10, B2M, TBPL1, PSMB5, RIPOR1, SOAT1, NBEAL2, TMEM167B, ATP8A1, IL1RAP, RPS7, CANT1, BACH1, HBP1, ZFP36L1, THUMPD1, PSMB1, MAP2K2, CCDC142, PLXNA1, HECTD1, ARLN, NAP1L1, GALNT1, EIF1B, AXIN1, SF3A1, PSMD14, RPL23, SIRPG, KLHL2, GMIP, UBR5, PPP1R13B, LRP10, AARS2, RHOT2, HNRNPR, RBM14, ZBTB4, GRN, ZDHHC17, MDH1, MARK2, PSMD13, SS18L2, MON1B, SNRPA1, AGAP2, SFT2D1, UAP1, H3-3B, SPCS1, IREB2, RNF26, PRR12, OLFM2, SH2B3, SEC11C, RPF1, IGBP1, TRIM41, MDC1, ITGAX, TAF1C, TMEM214, SLC35D2, SESN2, PIGS, HNRNPH3, RABL2B, ECHDC1, CCR7, GTF3C6, RNPEPL1, POU6F1, SF3B4, NDUFA1, SAR1B, ATP13A3, PRAF2, POLM, ATF7, TAF6, PDHB, RPL37A, ARHGAP4, NOP10, TMEM218, ITPR2, TRAF3IP3, NCKAP5L, RAB1A, ARHGAP18, APBB3, ZFYVE16, RAB4B, CCDC88A, LRRC40, UQCR10, YIPF3, GSK3A, CDK16, SMCR8, PIK3CD, POLR2K, CIITA, LSM14B, PTP4A1, FAM117A, ANKRD50, CEMIP2, RGS19, CRTC3, ATP6V1A, GABPB1, RNF139, PNPO, NFKBIB, DDX3X, FICD, RPS18, MEN1, MRPL47, OPA1, HPS1, ACSL4, TMEM167A, SLC39A13, FAM91A1, MRPL32, RABL2A, JMJD7-PLA2G4B, IVNS1ABP, ZNF574, ACVR2A, ATP5MK, SIRT1, CUL9, CRTC2, WAS, CTSW, TRMT1, NUP155, IARS2, GPAA1, TECR, RPS10, CALCOCO1, BAHD1, PEX10, PSMB3, COX6C, TNFAIP1, CYB5R4, SLC25A39, PIGX, MRFAP1, RPS21, HNRNPH2, SKP1, MICB, USP32, LRRC25, HAUS1, CTNNB1, CD5, NDUFB4, DVL3, APOBEC3F, GGNBP2, INF2, H4C12, RANBP6, RFX1, DYNLT3, ASCC2, MED25, HSPA13, RNF7, SKI, PSMA4, SESTD1, LARP1, GLYCTK, LRRK2, DHX36, PNPLA2, VAV3, H3C1, SNX10, UGCG, FASN, CIDEB, PIM1, KLHL24, ZBTB7A, SGSH, HAPLN3, RFLNB, UBA7, ARID1A, GGA3, SCAMP2, NACC1, SIRPB2, PITPNM1, ZNF672, DCUN1D4, CD6, LDB1, PML, CPSF7, CD63, PDIA3, LGALS9C, MFNG, BZW1, CAMLG, ATXN2L, TMEM115, BCL2A1, PRKCSH, ATN1, RAD9A, PFN1, STARD3NL, EEIG2, MED12, SELPLG, JAGN1, CIC, CD4, AGPS, MIF, H2AZ1, SOD1, RSL24D1, MEF2D, RPS27A, SUN2, MMADHC, ARAP2, FHIP2B, PSMB7, TRAPPC14, ZNF451, NFKBID, MICAL1, RNF141, CHUK, BIN1, ANXA4, LSP1, DEDD2, NSF, UNC13D, CSRP1, PSTPIP2, ARHGEF1, MRPL16, MOV10, OTUD1, TESK1, FBRS, KLHDC2, LRRFIP2, PLEKHM3, COX4I1, IDUA, SUB1, CMTM6, FLT3LG, ZNF124, SFPQ, EDF1, BLOC1S3, SIT1, DHRS7, ADIPOR2, LPAR5, CTR9, MAP4K1, FUS, ATG16L2, MIGA2, RNF126, CLCN3, H4C2, SIPA1L3, IFNGR1, ZNF142, DDIT4, GPATCH4, GHITM, HMGCS1, MYBBP1A, MAVS, SHLD2, CD3E, IFFO1, C19orf47, RB1CC1, BNIP2, SMAD2, DOK3, LAT, H4C3, PEBP1, MMP19, ABCC10, AKNA, ZNF785, TAPBP, DPP9, SLC26A11, CLCN7, SAMD4B, CPSF2, TBC1D10C, TRIOBP, GRAMD1A, PPP1R12C, SSH3, LNPK, RAB22A, BRD4, S100A4, AZIN1, H2AC6, NHERF1, RAB7A, ADAM9, GATD1, AMY2A, SH3BP1, PPARD, SHISAL2A, ATP5MJ, MPI, EME2, RNF44, RMND5B, MFGE8, FBXO11, BAZ2A, LSM14A, ENG, TOP3B, ABCA7, GMFB, ARRDC2, H1-2, HMGCR, C18orf32, BUB3, SPPL2A, RNF187, RPL24, NCDN, TMEM109, PIM2, KAT2A, CC2D1B, PRDX3, ACD, TCF3, ATP5F1A, WDR11, ERH, STX8, GNA11, PPP4R1, MRI1, TNF, ELF4, TRAPPC4, RPL31, BGLAP, TTLL12, PLSCR3, PBX2, GNAI3, SLC36A4, AKIRIN2, USP20, CREB3L2, DPH2, SP2, ATXN7L3B, MZF1, RPAP1, PPP2R5C, USP33, SPOPL, DYNLT1, HSPA1B, NAMPT, PSMA6, FBXW7, PPP1R11, STRN3, NOL10, SLC38A2, C11orf58, LPGAT1, N4BP2, AKT2, WBP2, TMED9, RBM8A, JUND, ABHD5, HEMK1, TTYH3, YDJC, PAPSS1, SRRM1, ZFPL1, SELENOI, VRK1, NLRP1, KSR1, ADSS2, TNFRSF25, LENG8, OSTC, AP1G2, RPL27A, STK40, RABGGTA, HSPA5, SLC25A3, CYCS, HSD17B4, OAT, HECTD3, PCYOX1L, MBD6, ABCB7, PRDX1, TMEM161A, TMEM126B, LDLRAP1, DNAJB14, NUP54, KCNK6, BCAS4, NDUFA8, UHMK1, CNTLN, TPP1, RAB27A, ZNF646, ATP13A2, PLEKHF2, TRIM32, LSM1, POU2F2, BEX4, GTF3C2, SRCAP, TM2D1, HDAC7, TIPARP, SPI1, ITGA5, CTSD, ZNF70, TM9SF3, PDLIM2, RAP1GDS1, TP53I11, THRA, ZC3H3, TMBIM4, GPBAR1, HPS5, MANBA, REEP3, SLC37A4, IPO13, CUTC, HMGB2, MIB1, SHFL, CARMIL2, PGAP6, SNX20, C6orf62, ZMIZ1, SYMPK, RIOX2, PSMD12, DDX41, SLC22A17, YPEL5, POLL, C1QBP, COPS7A, GRAP, DGKA, PPP3CB, H2AC21, ACTMAP, MRPL18, PXN, TIMM17A, DENND4B, PNPLA6, C16orf54, ABI3, CDK2AP2, SYTL1, FGR, GPR132, D2HGDH, ZYX, MOAP1, PTER, ADAM17, NEDD8, GPSM3, CNOT3, RHOF, DLD, ISCU, MAP4K2, UBQLN2, NUP210, SLC25A45, DPY30, SRSF10, RNF185, HCFC1, RPL9, SEC62, TSPAN32, SAMD8, ROCK2, COMMD3, ATF6B, TRIM14, TYW3, FGD3, TMEM63A, RELA, PPT2, SLC25A24, NCOR2, CWF19L1, PTPN18, RARS1, TNFSF12, RAC2, DNASE1, IGSF8, USP21, IDH1, CD7, HSD17B11, ETFA, RHEB, ATP2B1, UQCRQ, KCTD7, NDUFAF4, ABR, RIT1, TCF7, PSMA2, MAN1C1, RIN3, SGMS2, TBC1D14, SELENON, DPF2, E2F4, NTAN1, SELENOK, DNAJB11, STRAP, H2AC18, LPCAT4, RNF11, EIF3E, UCK1, DUSP7, LGALS3BP, VPS26A, KIFAP3, BCL9L, SLC35A1, RAVER1, C2CD2L, ALG3, ARRDC1, AQP3, FBXL14, TFRC, WDR48, TMEM127, RAB9A, EEIG1, BCL9, CHMP1B, RASAL3, C11orf68, DENND1C, PRDM8, BCL3, RNF145, CD163, PGM2, MLLT6, FOXJ2, SDHB, MTF1, CISH, SENP5, SPN, RPS24, BCL11B, ERGIC3, SIGMAR1, DBI, HNRNPH1, LTBP3, AAAS, ARHGAP27, TMEM175, UBIAD1, RBCK1, NDUFS1, ZBTB34, SAT1, KLF10, EHD1, PAFAH1B1, MFSD1, ATRX, SRSF5, AP3B1, GLOD4, RPL7, POM121C, ATP5MG, H2AC20, RNF149, GTF3C3, ATP13A1, SOD2, MAF1, PRICKLE3, LRCH4, CDC50A, FLVCR1, G6PC3, PDCD10, IQSEC1, SRF, CPSF3, FAM133B, MAN1A1, TSPAN14, LY6E, SLC43A2, ANGEL1, CCDC47, IKBKE, CHCHD2, RHBDF2, UBE2E3, FCMR, USP47, PSMC4, ARHGAP45, MAP2K7, CLK1, AGFG2, CITED2, TBC1D15, LRRC41, APOO, GALNT7, GPBP1, SRSF9, SF3A2, LMNB1, GTPBP6, MLXIP, PSMA7, ALDH3B1, MAP2K4, EID1, GDI1, LRRC61, CDC42EP1, GPD2, ZDHHC3, ERF, DUS1L, TMEM53, MMUT, CXCR3, IFI27L2, PIK3CB, TMEM106A, PSD4, FIBP, TSPAN3, MTMR6, RTRAF, SEMA4C, NFIC, MOGS, ACAD11, RAB43, KLHL8, TAPBPL, RELT, COX6A1, ANXA7, PPM1B, UBL3, TBC1D3B, SEPTIN1, SLMAP, PGAM5, GNB4, SBK1, RAMAC, ZMIZ2, MAP3K11, GRAPL, GBE1, SPOCK2, PIK3R5, TMC8, NDE1, IL4R, PSMC6, CAPZA2, SREBF1, MBTD1, ATP2C1, ZFAND6, CRLF3, PIK3C2B, TBC1D3F, SASH3, NUMA1, SH2B2, PSMD6, POLR3D, STXBP3, CORO7, DDX1, MGST3, ESD, PRR14, AGTPBP1, GORASP2, KCTD13, UBA1, NDUFV2, WASHC1, DNAJB6, HMGB1, H3-3A, UNK, ORAI2, JKAMP, SIAH1, NDUFC1, P2RY8, PORCN, PTPRCAP, TUBB, BICRA, LGALS9B, KCNC3, TRADD, ITGB7, PLA2G15, JMJD8, PIP4P2, STING1, IDI1, TMC6, ACP2, LGALS9, JAK3, MYL6, INTS10, PPP1R10, CLPX, FAM43A, GABBR1, PELI1, ABCD3, USP15, TP53, TSC2, CLTC, ANO6, RPL5, HSPA1A, H4C11, SIRT2, MICALL1, MRPL39, TCIRG1, RIPK3, FAM193B, DTX1, BTBD10, ARSA, HNRNPA3, NBN, LSR, RPP30, TOMM34, SNRPD3, CCDC97, TSN, COX7C, MLF2, NOTCH1, LARGE2, RGS14, ITPKB, LMF1, ZNF326, RAB32, LUC7L3, C12orf75, CYP2R1, BRPF3, ZFAND5, HNRNPF, SUCLA2, MRPL49, RANBP2, PLXNA3, GIT1, KIFC2, SBNO1, TBC1D3H, RPL15, PRMT2IP, APBA3, SAMSN1, TTYH2, TBC1D3C, SPINT1, KCTD12, MYC, SBF1, RABGGTB, PPP3R1, HADHB, RAB1B, EEF1A1, RP2, XRCC1, KLHL5, SREK1, CNBP, ZNF335, GPHRA, PCIF1, DNTTIP2, HTATIP2, FANCE, MTM1, CHST2, HAAO, PDCD4, SKAP2, NDUFB2, ADAP1, TCEA1, SYF2, CHERP, PPRC1, TBC1D3, ALCAM, XPO1, MIGA1, POM121, SRM, CORO1B, ADCK1, FASTKD4, GALT, UBE2B
